Source: Rummagene, which extracts columns of genes from supplementary tables. Genes are given as human symbols even where the study used another organism, and not in the table's order.

Genes (6): GAPDH, MAPK3, PIK3R1, AKT1, MAPK1, AKT2
Column: acb-57-3-384.nxml-Table_1-Gene

Paper: PMC11424566
